Paper: PMC3132778
Source: Rummagene, which extracts columns of genes from supplementary tables. Genes are given as human symbols even where the study used another organism, and not in the table's order.

Column: pone.0022110.s006.xls-Sheet2-Supplementary_Table_6_Spearman_correlation_between_methylation_of_different_genes
Caption: CP patients with 4–10 hypermethylated genes. Methylation levels showed positive correlations between individual genes (**Table S6**)  Spearman correlation between methylation of different genes. In each cell, the top number is the correlation coefficient r. The bottom number is a P value. To correct for multiple comparisons, P<.001 was considered significant.(XLS)  Click here for additional data file
Genes (9): ABL1, CDH13, CDKN2B, CP, DPYS, NPM2, OSCP1, PDLIM4, TFAP2E

Column: pone.0022110.s002.xls-Genes_methylated_in_K562-Unnamed_5
Caption: (14%) RefSeq autosomal genes analyzed. The complete list of methylated genes is provided in **Table S2**  List of genes methylated in the K562 cell line. Genomic coordinates are based on the March 2006 Assembly (NCBI36/hg18). XmaFrag_Start, coordinate of the 5′ XmaI site. XmaFrag_End, coordinate of the 3′ XmaI site. Gene1, gene with the start site closest to the 5′ XmaI site. Gene2, gene with the start site closest to the 3′ XmaI site. Distance2TSS_Gene1, distance to transcription start site closest to the 5′ XmaI site. Distance2TSS_Gene2, distance to transcription start site closest to the 3′ XmaI site. Signal_Intensity_Average, average log2 of signal intensity of probes covering the XmaI fragment. Log2_Ratio_K562vsControl, average log2 ratio of Cy5/Cy3 signal intensity of probes covering the XmaI fragment.(XLS)  Click here for additional data file
Genes (900): ABCA1, ABCA3, ABR, ACBD4, ACOT12, ACOT4, ACP5, ACTG1, ACVRL1, ADAM12, ADAMTS17, ADAMTSL5, ADCY1, ADCY4, ADCY5, ADCYAP1, ADPRH, ADRA1D, ADRA2A, ADRB3, AGBL2, AGMAT, AHR, AIF1, AJUBA, AK5, AKAP12, AKAP13, ALAS1, ALDH1A3, ALDH5A1, ALKAL1, ALOX12, ALPK3, AMIGO3, AMPD2, ANKRD27, ANKRD34B, ANKRD53, ANKRD6, ANO10, ANO9, APP, ARF5, ARHGAP1, ARHGDIA, ARHGEF1, ARHGEF25, ARL10, ARL6IP4, ARL8A, ARMC7, ARNT2, ARRDC2, ARSI, ARTN, ASCL2, ATP8B2, B3GNT2, B3GNT9, B4GALNT2, B4GALT6, BAMBI, BARHL1, BARX1, BASP1, BBLN, BCAR3, BCKDK, BCL11B, BCL2L10, BCL7A, BEND4, BHLHA15, BHLHE23, BIN2, BMAL1, BMP2, BMP8A, BNC1, BRIX1, BSPRY, C11orf21, C16orf46, C17orf100, C1QL3, C1QL4, C1QTNF12, C1orf115, C1orf56, C3orf70, C6orf141, CA12, CA2, CA7, CACNA1D, CACNA1G, CACNA2D1, CACNA2D3, CADM1, CALML4, CALU, CAMK1, CAMK2G, CAMKK2, CAMSAP2, CASP2, CATSPERZ, CBR3, CBS, CCDC122, CCDC184, CCDC28B, CCDC62, CCDC88B, CCNA1, CCNP, CCSAP, CCT6B, CD248, CD300A, CD34, CD70, CD82, CD93, CDC20, CDC23, CDC50B, CDCA7, CDIP1, CDIPT, CDO1, CDX1, CEBPD, CEBPE, CELF2, CELSR1, CEMIP, CFAP77, CGNL1, CHDH, CHST3, CIMAP1B, CIMIP5, CLDN11, CLDN15, CLDN5, CLDN7, CLIC1, CLIP3, CMYA5, CNN3, CNRIP1, CNTFR, CNTNAP1, COA7, COBL, COL13A1, COL15A1, COL2A1, COL9A1, COMP, COPZ2, CORIN, CPNE5, CPT1C, CRB3, CREM, CRIP1, CRTAC1, CSF3R, CSPG5, CSRNP2, CSRP1, CST6, CTSA, CUX2, CXCL14, CYB561, CYBA, CYGB, CYP26C1, CYS1, DBNDD2, DDN, DDX21, DEGS2, DENND2B, DES, DGKZ, DHRS3, DLL1, DLX1, DLX2, DLX4, DNASE1L2, DNER, DPP9, DPYS, DPYSL4, DPYSL5, DRAXIN, DRD4, DSC3, DUOXA1, DUS1L, DUSP1, DUSP10, DUSP2, DUSP4, DUSP6, DYSF, ECEL1, EFEMP2, EFNA5, EFNB3, EGR1, ELANE, ELMOD1, ELOVL4, EMILIN1, EN1, EN2, ENOSF1, ENTPD2, EPB41, EPB41L4A, EPB41L4B, EPCAM, EPDR1, EPHA1, EPHA2, EPHA4, EPHX3, EPO, EPS8, ERBB2, ERBB4, ERC2, ESAM, ESR1, ESRP1, ESRP2, ESYT3, ETNK2, ETS1, EVA1C, EVX2, EXOC7, F2RL1, FADS2, FAM163A, FAM20C, FAM217A, FAM78A, FANCD2OS, FBN1, FBXL7, FBXW4, FCGRT, FEZ1, FGF11, FGF14, FGF19, FGF8, FGFR2, FGR, FIBCD1, FIGLA, FIGNL1, FKBP10, FLAD1, FLNC, FOXC1, FOXE1, FOXF1, FOXL1, FOXN4, FOXQ1, FRAS1, FRMD3, FSD1L, FSTL4, FXYD1, FXYD5, FZD10, GAL, GALNT14, GALNT17, GALNT18, GALR2, GAMT, GAS1, GATA2, GATA3, GATA5, GBX1, GBX2, GDA, GDF6, GDF7, GDNF, GFI1, GGN, GIPC2, GIPC3, GJB2, GLI1, GLS2, GNMT, GOLM1, GPC6, GPD2, GPR176, GPRC5B, GPRC5C, GPX1, GRAMD2A, GRIK3, GRIN2C, GRINA, GRM6, GSC2, GSDMD, H1-0, H2BC14, HAAO, HACL2, HAND1, HAND2, HAS3, HBM, HELZ2, HENMT1, HERC5, HES3, HES5, HIC1, HIRA, HLA-C, HLX, HMGA2, HMOX1, HMX2, HNF1B, HOXC12, HOXD4, HPCAL1, HPDL, HR, HRAS, HS3ST4, HSD17B12, HSPA2, HSPA4L, HSPA6, HTRA1, HUNK, HYAL2, HYI, ICOSLG, ID4, IER3, IER5L, IFFO1, IFNGR2, IFNLR1, IGF1R, IGF2, IGF2BP1, IGFALS, IGFBP3, IGFBPL1, IGFLR1, IGSF21, IGSF3, IHH, IL18BP, INPP1, INSM1, IRAK3, IRF7, IRX1, IRX2, IRX4, IRX6, ITGA2, ITGA8, ITPKB, ITPR3, JMJD8, JPH2, KCNA3, KCNAB3, KCNC1, KCNC4, KCND3, KCNH1, KCNH3, KCNK1, KCNK12, KCNK17, KCNK4, KCNK9, KCNQ5, KCTD1, KCTD8, KDF1, KIF13A, KLHDC9, KLHL18, KLHL22, KLHL24, KLHL35, KLHL42, KRABD3, KREMEN1, KRTCAP3, LAMA3, LAMB1, LAMP3, LAPTM5, LAT, LEFTY1, LETM2, LGALS3, LHX3, LHX9, LIN28A, LMX1B, LOXL1, LPAR2, LPL, LRIG1, LRP2, LRP3, LRRC20, LRRFIP1, LRRN1, LRRN2, LTB4R, LTBP2, LTBP4, LUZP1, LY6H, LYPLA2, LYSMD4, LZTR1, MACROH2A1, MAD2L2, MAFA, MAFB, MAGOH, MAP3K11, MAP6, MAPK13, MARVELD3, MCAM, MCF2L2, MCUB, MDGA1, MED12L, MED16, MED20, MEPCE, MET, MFAP2, MFSD2A, MGARP, MGAT4B, MINAR1, MKNK2, MLNR, MMP14, MMP25, MNMIP1, MNX1, MORC3, MPC1, MPG, MRPS25, MRPS6, MRTFA, MTARC1, MTSS1, MYB, MYG1, MYH14, MYO10, MYOD1, N4BP2L1, NAB2, NAT14, NCAM2, NCOA4, NDRG1, NEBL, NES, NETO1, NEU1, NEUROG1, NFATC1, NFATC4, NIPAL2, NKX3-2, NKX6-1, NKX6-2, NLRP1, NLRP6, NMB, NME1, NOG, NOL4L, NOTCH3, NPM2, NPNT, NPR2, NPR3, NPTX2, NPY5R, NRG1, NRG3, NRIP3, NRN1, NSD1, NTN1, NTNG1, NTSR1, NUAK1, OCLN, ODAD2, OGDHL, OLFML2A, OSCP1, OTOP3, OXA1L, OXTR, P2RX2, P2RX4, P2RY11, P2RY2, P3H4, PACSIN3, PADI2, PAPSS2, PARP12, PARVA, PAX5, PAX6, PBX2, PEAK3, PENK, PER3, PEX11A, PEX39, PFKFB3, PGD, PGLYRP1, PHF21A, PHOX2A, PIERCE1, PIEZO1, PITPNM3, PJVK, PKIB, PKN1, PKN3, PLCB1, PLCD1, PLEK2, PLEKHN1, PLK2, PLK3, PLPP2, PLPP3, PLPP5, PLSCR3, PLXNC1, PODN, POU3F1, PPARG, PPP1R12C, PPP1R18, PPP1R1B, PPP1R3B, PPP2R5D, PRAM1, PRDM14, PRDM16, PRELID2, PRKAG2, PRKAR1B, PRKCH, PROSER2, PRPF18, PRPF3, PRPF31, PRPH, PRR14, PRR15, PRR18, PRR3, PRX, PRXL2A, PSMB8, PTF1A, PTGER1, PTGIR, PTGR1, PTPN6, PTPRCAP, PTPRG, PTPRM, PTPRU, PUF60, PXDC1, PXYLP1, PYDC1, PYGM, QKI, QPCT, QRFP, RAB34, RAB36, RAD52, RAET1G, RAMP2, RANBP17, RANGRF, RAP1GAP, RARA, RARRES1, RAX, RBM24, RCC1L, RCOR2, REC8, RGS17, RHOB, RHOD, RHOF, RIPK4, RIPPLY3, RNF13, RNF168, RNF207, RNF220, RNF39, ROPN1L, ROR1, RORA, RPL14, RPRML, RSPH14, RSPO3, RTKN, RTL10, RTN4RL1, RUFY2, RUNDC3B, RUNX3, RUSC1, S100A10, S1PR4, SALL3, SAMD4B, SAMD8, SAMTOR, SBF2, SBSPON, SCARF2, SCCPDH, SCGB3A1, SCNN1G, SCRN1, SCT, SDCBP2, SEC14L2, SECTM1, SELENOV, SELPLG, SEMA5A, SERP2, SERPINB6, SERPINE2, SF3A3, SFMBT2, SFRP4, SGK1, SH2D3C, SH3GL2, SHKBP1, SHROOM1, SIGIRR, SIGLEC6, SIX2, SLC13A5, SLC16A11, SLC16A12, SLC16A3, SLC16A5, SLC16A6, SLC18A2, SLC18A3, SLC1A1, SLC25A1, SLC25A34, SLC26A4, SLC30A10, SLC35C1, SLC35D3, SLC35F1, SLC35F3, SLC38A1, SLC49A3, SLC4A11, SLC4A2, SLC5A5, SLC6A3, SLC6A6, SLC9A3, SLCO3A1, SLFN13, SLFN5, SMAD6, SMIM29, SMO, SMOC2, SNAP91, SNX22, SOBP, SORBS3, SOWAHA, SOX11, SOX21, SOX4, SOX7, SPAG6, SPATA32, SPATA33, SPDYA, SPIB, SPOCK1, SPOCK2, SSH3, ST14, ST6GAL2, ST6GALNAC2, ST6GALNAC4, ST8SIA5, STAC2, STAM2, STK38, STUM, SULF2, SV2C, SYT17, TAF11, TAF6, TAFA4, TAGLN, TAMALIN, TBX15, TBX2, TBX20, TBX21, TBX4, TBX6, TCEA3, TCERG1L, TCIRG1, TDRD10, TEKT2, TELO2, TESK2, TEX12, TFAP2E, TGFB1I1, THAP3, THBD, THNSL2, THY1, TIAM1, TLR2, TLX2, TLX3, TMC6, TMEM120A, TMEM178A, TMEM200B, TMEM204, TMEM240, TMEM254, TMEM91, TMPRSS9, TMUB1, TNFAIP8, TNFRSF10D, TNFRSF18, TNIP1, TNPO2, TOMM20L, TONSL, TOP2A, TOP3B, TOX2, TPM2, TREX1, TRIM14, TRIM36, TRIM45, TRIM46, TRIM47, TRIM67, TRMT112, TRUB2, TSPEAR, TSSK3, TTC22, TTC27, TTLL3, TTYH3, TUBA4B, TUBA8, TUBG2, TYMP, TYROBP, TYSND1, UAP1L1, UBP1, UCN, UFD1, UHRF2, ULBP2, ULBP3, ULK1, ULK2, UNKL, USP39, UTF1, VAMP5, VAX1, VENTX, VIPR1, VPS35L, VSX2, VWA7, VWC2, VWCE, WDR37, WDR74, WDR86, WFIKKN1, WHR1, WNK2, WNT2B, WNT3, WNT5B, WT1, XKR4, XKR8, YAP1, YJU2B, YPEL1, ZAR1, ZBED3, ZBTB21, ZBTB44, ZC3H18, ZC3HAV1L, ZFHX3, ZFP3, ZFP69B, ZHX2, ZMYM2, ZMYND12, ZNF101, ZNF114, ZNF154, ZNF280B, ZNF33B, ZNF354A, ZNF362, ZNF385A, ZNF398, ZNF415, ZNF491, ZNF518B, ZNF563, ZNF610, ZNF613, ZNF653, ZNF668, ZNF710, ZNF74, ZNF747, ZNF768, ZNF783, ZNF786, ZYX

Column: pone.0022110.s002.xls-Genes_methylated_in_K562-Unnamed_6
Genes (901): ABCA1, ABR, ACBD4, ACOT12, ACOT4, ACP5, ACTG1, ACVRL1, ADAM12, ADAMTS17, ADAMTSL5, ADCY1, ADCY4, ADCY5, ADCYAP1, ADPRH, ADRA1D, ADRA2A, ADRB3, AGBL2, AGMAT, AHR, AIF1, AJUBA, AK5, AKAP12, AKAP13, AKIP1, ALAS1, ALDH1A3, ALDH5A1, ALKAL1, ALOX12, ALPK3, AMIGO3, AMPD2, ANKRD34B, ANKRD53, ANKRD6, ANO10, ANO9, APP, ARF5, ARHGAP1, ARHGDIA, ARHGEF1, ARHGEF25, ARL10, ARL6IP4, ARL8A, ARMC7, ARNT2, ARRDC2, ARSI, ARTN, ASCL2, ATP8B2, B3GNT2, B3GNT9, B4GALNT2, B4GALT6, BAMBI, BARHL1, BARX1, BASP1, BBLN, BCAR3, BCKDK, BCL11B, BCL2L10, BCL7A, BEND4, BHLHA15, BHLHE23, BIN2, BMAL1, BMP2, BMP8A, BNC1, BRIX1, BSPRY, BYSL, C11orf21, C16orf46, C17orf100, C1QL3, C1QL4, C1QTNF12, C1orf115, C1orf56, C3orf70, C6orf141, CA12, CA2, CA7, CACNA1D, CACNA1G, CACNA2D1, CACNA2D3, CADM1, CALML4, CALU, CAMK1, CAMK2G, CAMKK2, CAMSAP2, CASP2, CATSPERZ, CBR3, CBS, CCDC184, CCDC28B, CCDC62, CCDC88B, CCNA1, CCNP, CCSAP, CCT6B, CD248, CD300A, CD34, CD70, CD82, CD93, CDC20, CDC23, CDC50B, CDCA7, CDIP1, CDIPT, CDO1, CDX1, CEBPD, CEBPE, CELF2, CELSR1, CEMIP, CFAP77, CGNL1, CHDH, CHST3, CIMAP1B, CIMIP5, CLDN11, CLDN15, CLDN5, CLDN7, CLIC1, CLIP3, CMYA5, CNN3, CNRIP1, CNTFR, CNTNAP1, COA7, COBL, COL13A1, COL15A1, COL2A1, COL9A1, COMP, COPZ2, COQ4, CORIN, CPNE5, CPT1C, CRB3, CREM, CRIP1, CRTAC1, CSF3R, CSPG5, CSRNP2, CSRP1, CST6, CTSA, CUX2, CXCL14, CYB561, CYBA, CYGB, CYP26C1, CYS1, DBNDD2, DDN, DDX21, DEGS2, DENND2B, DES, DGKZ, DHRS3, DLL1, DLX1, DLX2, DLX4, DNASE1L2, DNER, DPP9, DPYS, DPYSL4, DPYSL5, DRAXIN, DRD4, DSC3, DUOXA1, DUS1L, DUSP1, DUSP10, DUSP2, DUSP4, DUSP6, DXO, DYSF, ECEL1, EFEMP2, EFNA5, EFNB3, EGR1, ELANE, ELOVL4, EMILIN1, EN1, EN2, ENOSF1, ENTPD2, EPB41, EPB41L4B, EPCAM, EPDR1, EPHA1, EPHA2, EPHA4, EPHX3, EPO, EPS8, ERBB2, ERBB4, ERC2, ESAM, ESR1, ESRP1, ESRP2, ESYT3, ETNK2, ETS1, EVA1C, EVX2, EXOC7, F2RL1, FADS2, FAM163A, FAM20C, FAM217A, FAM78A, FANCD2OS, FBN1, FBXL7, FBXW4, FCGRT, FEZ1, FGF11, FGF14, FGF19, FGF8, FGFR2, FGR, FIBCD1, FIGLA, FIGNL1, FKBP10, FLAD1, FLNC, FOXC1, FOXE1, FOXF1, FOXL1, FOXN4, FOXQ1, FRAS1, FRMD3, FSD1L, FSTL4, FUT8, FXYD1, FXYD5, FZD10, GAL, GALNT14, GALNT17, GALNT18, GALR2, GAMT, GAS1, GATA2, GATA3, GATA5, GBX1, GBX2, GDA, GDF6, GDF7, GDNF, GFI1, GGN, GIPC2, GIPC3, GJB2, GLI1, GLS2, GNMT, GOLM1, GPC6, GPD2, GPR176, GPRC5B, GPRC5C, GPX1, GRAMD2A, GRIK3, GRIN2C, GRINA, GRM6, GSC2, GSDMD, H1-0, H2BC14, HAAO, HACL2, HAND1, HAND2, HAS3, HBM, HELZ2, HENMT1, HERC5, HES3, HES5, HIC1, HIRA, HLA-C, HLX, HMGA2, HMOX1, HMX2, HNF1B, HOXC12, HOXD4, HPCAL1, HPDL, HR, HS3ST4, HSD17B12, HSPA2, HSPA4L, HSPA6, HTRA1, HUNK, HYAL2, HYI, ICOSLG, ID4, IER3, IER5L, IFFO1, IFNGR2, IFNLR1, IGF1R, IGF2, IGF2BP1, IGFALS, IGFBP3, IGFBPL1, IGFLR1, IGSF21, IGSF3, IHH, IL18BP, INPP1, INSM1, IRAK3, IRF7, IRX1, IRX2, IRX4, IRX6, ITGA2, ITGA8, ITPKB, ITPR3, JMJD8, JPH2, KCNA3, KCNAB3, KCNC1, KCNC4, KCND3, KCNH1, KCNH3, KCNK1, KCNK12, KCNK17, KCNK4, KCNK9, KCNQ5, KCTD1, KCTD8, KDF1, KIF13A, KIF9, KLHDC9, KLHL22, KLHL24, KLHL35, KLHL42, KRABD3, KREMEN1, KRTCAP3, LACC1, LAMA3, LAMB1, LAMP3, LAPTM5, LAT, LEFTY1, LETM2, LGALS3, LHX3, LHX9, LIN28A, LMX1B, LOXL1, LPAR2, LPL, LRIG1, LRP2, LRP3, LRRC20, LRRC56, LRRFIP1, LRRN1, LRRN2, LTB4R, LTBP2, LTBP4, LUZP1, LY6H, LYPLA2, LYSMD4, LZTR1, MACROH2A1, MAD2L2, MAFA, MAFB, MAGOH, MAP3K11, MAP6, MAPK13, MARVELD3, MCAM, MCF2L2, MCUB, MDGA1, MED12L, MED16, MEPCE, MET, MFAP2, MFSD2A, MGARP, MGAT4B, MINAR1, MKNK2, MLNR, MMP14, MMP25, MNMIP1, MNX1, MORC3, MPC1, MPG, MRPL40, MRPS2, MRPS25, MRPS6, MRTFA, MTARC1, MTSS1, MYB, MYG1, MYH14, MYO10, MYOD1, N4BP2L1, NAB2, NAT14, NCAM2, NCOA4, NDRG1, NEBL, NES, NETO1, NEU1, NEURL2, NEUROG1, NFATC1, NFATC4, NIPAL2, NKX3-2, NKX6-1, NKX6-2, NLRP1, NLRP6, NMB, NME1, NOG, NOL4L, NOTCH3, NPM2, NPNT, NPR2, NPR3, NPTX2, NPY5R, NRG1, NRG3, NRIP3, NRN1, NSD1, NTN1, NTNG1, NTSR1, NUAK1, OCLN, ODAD2, OGDHL, OLFML2A, OSCP1, OTOP3, OXA1L, OXTR, P2RX2, P2RX4, P2RY11, P2RY2, PACSIN3, PADI2, PAPSS2, PARP12, PARVA, PAX5, PAX6, PBX2, PEAK3, PENK, PER3, PEX39, PFKFB3, PGD, PGLYRP1, PHF21A, PHOX2A, PIEZO1, PITPNM3, PJVK, PKIB, PKN1, PKN3, PLCB1, PLCD1, PLEK2, PLEKHN1, PLK2, PLK3, PLPP2, PLPP3, PLPP5, PLSCR3, PLXNC1, PODN, POU3F1, PPARG, PPP1R12C, PPP1R18, PPP1R1B, PPP1R3B, PPP2R5D, PRAM1, PRDM14, PRDM16, PRDX5, PRELID2, PRKAG2, PRKAR1B, PRKCH, PROSER2, PRPF18, PRPF3, PRPF31, PRPH, PRR14, PRR15, PRR18, PRR3, PRX, PRXL2A, PSMB8, PTF1A, PTGER1, PTGIR, PTGR1, PTPN6, PTPRCAP, PTPRG, PTPRM, PTPRU, PUF60, PXDC1, PXYLP1, PYDC1, PYGM, QKI, QPCT, QRFP, RAB34, RAB36, RAD52, RAET1G, RAMP2, RANBP17, RANGRF, RAP1GAP, RARA, RARRES1, RAX, RBM24, RCC1L, RCOR2, REC8, RGS17, RGS9BP, RHOB, RHOD, RHOF, RIPK4, RIPPLY3, RNF13, RNF168, RNF207, RNF220, RNF39, ROPN1L, ROR1, RORA, RPL14, RPRML, RSPH14, RSPO3, RTKN, RTL10, RTN4RL1, RUFY2, RUNDC3B, RUNX3, RUSC1, S100A10, S1PR4, SALL3, SAMD4B, SAMD8, SAMTOR, SBF2, SBSPON, SCARF2, SCCPDH, SCGB3A1, SCNN1G, SCRN1, SCT, SDCBP2, SEC14L2, SECTM1, SELENOV, SELPLG, SEMA5A, SERP2, SERPINB6, SERPINE2, SF3A3, SFMBT2, SFRP4, SGK1, SH2D3C, SH3GL2, SHKBP1, SHROOM1, SIGIRR, SIGLEC6, SIX2, SLC13A5, SLC16A11, SLC16A12, SLC16A3, SLC16A5, SLC16A6, SLC18A2, SLC18A3, SLC1A1, SLC25A1, SLC25A34, SLC26A4, SLC30A10, SLC35C1, SLC35D3, SLC35F1, SLC35F3, SLC38A1, SLC49A3, SLC4A11, SLC4A2, SLC5A5, SLC6A3, SLC6A6, SLC9A3, SLCO3A1, SLFN13, SLFN5, SMAD6, SMIM29, SMO, SMOC2, SNAP91, SNX22, SOBP, SORBS3, SOWAHA, SOWAHC, SOX11, SOX21, SOX4, SOX7, SPAG6, SPATA33, SPDYA, SPIB, SPOCK1, SPOCK2, SSH3, ST14, ST6GAL2, ST6GALNAC2, ST6GALNAC4, ST8SIA5, STAC2, STAM2, STK38, STUM, SULF2, SV2C, SYT17, TAF11, TAF6, TAFA4, TAGLN, TAMALIN, TBX15, TBX2, TBX20, TBX21, TBX4, TBX6, TCEA3, TCERG1L, TCIRG1, TDRD10, TEKT2, TELO2, TESK2, TEX12, TFAP2E, TGFB1I1, THAP3, THAP7, THBD, THNSL2, THY1, TIAM1, TLR2, TLX2, TLX3, TMC6, TMEM120A, TMEM178A, TMEM200B, TMEM204, TMEM240, TMEM254, TMEM91, TMPRSS9, TMUB1, TNFAIP8, TNFRSF10D, TNFRSF18, TNIP1, TNPO2, TOMM20L, TONSL, TOP2A, TOP3B, TOX2, TPM2, TREX1, TRIM14, TRIM36, TRIM45, TRIM46, TRIM47, TRIM67, TSPEAR, TSSK3, TTC22, TTC27, TTLL3, TTYH3, TUBA4B, TUBA8, TUBG2, TYMP, TYROBP, TYSND1, U2AF1L4, UAP1L1, UBP1, UCN, UFD1, UHRF2, ULBP2, ULBP3, ULK1, ULK2, UNKL, USP39, UTF1, VAMP5, VAX1, VENTX, VIPR1, VPS35L, VSX2, VWA7, VWC2, VWCE, WDR37, WDR74, WDR86, WDR93, WFIKKN1, WNK2, WNT2B, WNT3, WNT5B, XKR4, XKR8, YAP1, YJU2B, YPEL1, ZAR1, ZBED3, ZBTB21, ZBTB44, ZC3H18, ZC3HAV1L, ZFHX3, ZFP3, ZFP69B, ZHX2, ZMYM2, ZMYND12, ZNF101, ZNF114, ZNF154, ZNF280B, ZNF33B, ZNF354A, ZNF362, ZNF385A, ZNF398, ZNF415, ZNF440, ZNF518B, ZNF563, ZNF610, ZNF613, ZNF646, ZNF653, ZNF710, ZNF74, ZNF747, ZNF768, ZNF783, ZNF786, ZYX

Column: pone.0022110.s001.xls-Sheet1-Unnamed_1; pone.0022110.s007.xls-Sheet1-Supplementary_Table_7_Methylation_of_individual_genes_and_the_response_to_imatinib
Caption: in Table 2. The sequences of PCR primers and annealing temperatures are listed in **Table S1**  Bisulfite PCR and pyrosequencing primers. (XLS)  Click here for additional data file
Genes (8): ABL1, CDH13, CDKN2B, DPYS, NPM2, OSCP1, PDLIM4, TFAP2E
